Paper: PMC7970026
Source: Rummagene, which extracts columns of genes from supplementary tables. Genes are given as human symbols even where the study used another organism, and not in the table's order.

Column: fgene-12-640992.nxml--Gene_symbol
Caption: were upregulated. The top 20 genes with significantly differential mRNA expression are listed in **Table 1**  Top 10 upregulated and 10 downregulated mRNAs between the patients and normal individualsHLA-DRB5MYBL1MYOM2FOSBKLRF1CXCL8G0S2RGS1RPL36ARPL34ALAS2SLC4A1IFI27SLC6A8PHOSPHO1SLC25A39PDZK1IP1NLRP6MMP9ALPL
Genes (20): SLC6A8, KLRF1, PHOSPHO1, PDZK1IP1, HLA-DRB5, IFI27, RPL34, FOSB, ALAS2, ALPL, RPL36A, CXCL8, MYOM2, SLC4A1, NLRP6, G0S2, MMP9, SLC25A39, MYBL1, RGS1
